Gene lists read by software from the paper's tables and supplementary files (Rummagene). Names were converted to human gene symbols, whatever the organism studied; row order is not kept.

Genes (115): ABL1 ACTB AKT1 APP AR ARRB1 ARRB2 BAG3 BMI1 BRCA1 BTRC CAND1 CCDC8 CDC5L CDK2 CDKN1A CLTC COMMD3-BMI1 COPS5 CREBBP CRK CTNNB1 CUL1 CUL2 CUL3 CUL4B CUL5 CUL7 EED EEF1A1 EGFR EP300 ESR1 EWSR1 EZH2 FBXO6 FBXW11 FLNA FN1 FUS FYN GRB2 GSK3B H3C1 H3C10 H3C11 H3C12 H3C2 H3C3 H3C4 H3C6 H3C7 H3C8 HDAC1 HDAC2 HDAC5 HLA-B HNRNPA1 HNRNPK HNRNPU HSP90AA1 HSP90AB1 HSPA4 HSPA5 HSPA8 HSPB1 HUWE1 IKBKE IKBKG ITGA4 JUN MAPK1 MCM2 MDM2 MYC MYH9 NPM1 NTRK1 OBSL1 PAN2 PARP1 PRKCA PRKDC PRKN RELA RNF2 RPA1 RPA2 RPA3 RPL10 RPS27A SIRT7 SMAD2 SMAD3 SMURF1 SNW1 SRC STAU1 SUZ12 TARDBP TP53 TRAF6 TUBB U2AF2 UBC UBE2I VCAM1 VCP VHL XPO1 YWHAB YWHAE YWHAG YWHAQ YWHAZ
Column: ECAM2021-9980981.nxml--Genes
Caption: and formononetin bioactive components verified experimentally via AutoDock Vina 1.1.2 software. As shown in **Table 3**  Docking scores of targets with components (kcal·mol−1)QuercetinMAPK1AKT1GSK3BCDKN1ATP53RELAMYCGRB2JUNEGFR

Genes (10): AKT1 CDKN1A EGFR GRB2 GSK3B JUN MAPK1 MYC RELA TP53
Column: ECAM2021-9980981.nxml--Target_name

Paper: PMC8328704
